Source: Rummagene, which extracts columns of genes from supplementary tables. Genes are given as human symbols even where the study used another organism, and not in the table's order.

Genes (5): JPH2 JUN GTF3A JPH1 DLX4
Column: viruses-16-00015.nxml-Table_1-Name

Paper: PMC10819818
